Paper: PMC7392665
Gene lists read by software from the paper's tables and supplementary files (Rummagene). Names were converted to human gene symbols, whatever the organism studied; row order is not kept.

Column: 13059_2020_2102_MOESM3_ESM.xlsx-Peptides-Gene
Caption: To confirm expression of the **3**  Additional file 3: Table S2. Frameshift peptides identified by mass spectrometric analysis of mouse brain lysate and PxxP motif frequency in mouse and human candidates
Genes (402): ABHD12B ACACB ADAM15 ADAMTS16 ADD1 ADGRF4 ADGRL3 AGAP1 AGK ALCAM ALG3 ALKAL2 ANAPC7 ANKRD13B ANKS1B ANP32B APOBR ARHGAP44 ARHGEF2 ARHGEF37 ARMC9 ASB4 ATP11A ATP1A3 ATP2A2 ATP2B3 ATP5F1D ATP5MC2 ATP6V0A1 ATP6V0E1 ATP8A1 ATXN2 B3GAT1 BABAM2 BAIAP2 BCAS3 BECN1 BNC2 BOK BRD3 BRMS1 BST2 C9 CAMK2A CAMKK2 CARF CASC3 CASKIN1 CBX3 CBX7 CC2D1B CCDC137 CCDC157 CCDC32 CCNA2 CCNB1IP1 CEP68 CFB CHCHD7 CHGA CHGB CHKA CHTF18 CNDP1 COG2 COG5 COL4A3 COPS7A COTL1 CPLX2 CPNE8 CPSF6 CSF1R CSF2RA CSNK1D CSNK2A2 CSRP1 CTF1 CTH CTSE CTSK CWC22 CYP39A1 DAP DCAF7 DCLK1 DCPS DCUN1D5 DDA1 DDAH2 DDX31 DECR2 DERL2 DFFA DGKA DISP2 DLGAP4 DLX1 DNAJB12 DNAJC2 DNM1 DPH1 DRC11 DRC7 DRD4 DRGX DSC1 DTNB DUSP15 EAPP EDA EEF1A2 EIF3G EIF4A2 ELF3 EMC4 EML6 ENOPH1 EOGT ERF ERGIC2 ESS2 EVX1 EWSR1 FBXL2 FBXO41 FERMT3 FGF8 FHL1 FHL2 FMN1 FMNL1 FN3K FXYD2 FXYD7 GABBR2 GATD1 GCK GEMIN5 GFOD2 GLS GLTPD2 GNG10 GNL2 GPA33 GPAA1 GPRC5B GPRC5C GRAMD4 GRIN2C GRP GUK1 HAVCR2 HCN2 HDAC4 HDGFL2 HEATR1 HMGB1 HOMER1 HOXA7 HOXC4 HSD3B7 HSPA13 HTR2C IBTK IFNAR2 IL12B IL17D IL17RD IL25 INSIG2 JAM3 JPH4 KCNAB3 KCNC3 KCNMB4 KLHL7 KMT2B LAMB3 LAPTM5 LARP1 LEAP2 LIMS1 LPCAT1 LRP11 LRPPRC LRWD1 LUC7L MAGI2 MAP4 MAP6 MARCHF10 MBTPS1 MCAM MCF2 MDP1 MED28 MED29 METTL1 MGP MGST1 MICAL3 MIDEAS MKS1 MLEC MLPH MPZL3 MRPL33 MRRF MSL1 MSL2 MTCH1 MTMR2 MXI1 MYLK4 MYO18B MYOG NAB2 NCBP2 NCKAP5 NCOA5 NDC80 NDUFB10 NECAB1 NEDD4 NEDD4L NEDD8 NEFM NFATC4 NFIC NFIX NGB NLE1 NMB NNMT NOP56 NPR2 NRBF2 NRG2 NSMCE1 NT5C NT5M NTN5 ODAD4 OGFOD2 OSBPL11 OTOF P4HA3 PABPC1 PAF1 PALLD PAX1 PBDC1 PCDH1 PCDH15 PDE6G PDE8B PDE9A PDLIM7 PDPK1 PDXK PFKFB3 PHACTR4 PHLDB3 PIP4P1 PITX1 PKD2L1 PLA2G1B PLCG1 PLCH1 PLEKHA1 PML PMM2 POFUT3 PPA2 PPIB PPIE PPIL4 PPM1N PPP1R12B PRG2 PRH1 PRLR PRODH2 PRPF38A PRRC2B PRRC2C PTPRE PTPRF PTPRQ PYCR1 RAB18 RAB5C RAC1 RAD18 RALY RANBP3 RAP1A RARRES2 RBM15 RBM19 RBM3 RBPMS REEP2 REEP6 RGS12 RHCG RNASEH2A RPRD1B RPS26 RPSA RSAD1 RTKN SCAMP3 SCAMP4 SCARF1 SCN1B SEC14L2 SERINC5 SETD3 SEZ6 SEZ6L2 SF3A2 SFTA2 SGSH SLC12A7 SLC22A3 SLC35F1 SLC41A2 SLC43A2 SLC46A1 SLC4A1AP SLC7A4 SLIT1 SMIM23 SNRNP27 SNTA1 SNX20 SNX9 SOBP SORT1 SPATA17 SPATC1L SPCS1 SPR STX3 STX4 SUCLG2 SULF1 SULT2B1 SYN1 SYNGR2 SYNJ1 TCF7L2 TDP1 TFAP2B TGFA TIMELESS TLX3 TMUB1 TNIP1 TNPO1 TNPO2 TOM1L1 TPM1 TPM3 TPST2 TRABD TRAPPC2 TRIM16 TRIM45 TRO TSC22D4 TSHZ2 TTC21A TTC21B TTC23 TTLL6 TXNL4B UBASH3B UBE2L3 UBE2Q2 UMODL1 UNCX UQCRC2 USH1C USP25 VASH1 VPS25 VSIG10L WDFY4 WFDC8 WWOX XBP1 YPEL1 ZBBX ZDHHC7 ZMYND19 ZPBP ZPBP2 ZSCAN29 ZYX

Column: 13059_2020_2102_MOESM3_ESM.xlsx-mousePxxPmotifs-Gene
Genes (2141): ABCA9 ABCB8 ABCC5 ABCC9 ABCG8 ABHD12B ABHD14A ABHD3 ACAA2 ACACA ACACB ACAD9 ACADVL ACAP1 ACBD4 ACER3 ACO2 ACOT8 ACP2 ACP3 ACSBG2 ACSL5 ACSM3 ACTA2 ACVR1B ACVRL1 ADA ADAD2 ADAM11 ADAM15 ADAM18 ADAM2 ADAM22 ADAM23 ADAM28 ADAMDEC1 ADAMTS16 ADAMTS18 ADAMTSL4 ADAP1 ADAP2 ADCK5 ADCY3 ADD1 ADGRE1 ADGRF4 ADGRF5 ADGRG1 ADGRG3 ADGRG5 ADGRG6 ADGRL3 ADRA1A ADRB3 ADTRP AGAP1 AGAP2 AGBL4 AGBL5 AGFG1 AGFG2 AGK AGTPBP1 AGTRAP AGXT2 AHCYL1 AIFM2 AJAP1 AK2 AK3 AKAP13 AKAP6 AKT1 AKT2 AKT3 AKTIP ALCAM ALDH1A2 ALDH2 ALDH3A1 ALDH3A2 ALDH3B1 ALDH7A1 ALG3 ALKAL2 ALS2 ALYREF AMTN ANAPC7 ANK3 ANKMY1 ANKMY2 ANKRD13B ANKRD24 ANKRD36 ANKRD50 ANKRD55 ANKS1B ANKS6 ANKZF1 ANO4 ANO9 ANP32B ANP32E ANXA9 AP1B1 AP1M2 AP3D1 API5 APOBEC1 APOBEC2 APOBR APOOL AQP3 AREG ARFGAP2 ARFRP1 ARHGAP15 ARHGAP17 ARHGAP26 ARHGAP44 ARHGAP45 ARHGAP6 ARHGEF1 ARHGEF12 ARHGEF2 ARHGEF37 ARHGEF39 ARHGEF40 ARID3B ARL5B ARL8B ARMC8 ARMC9 ARPC3 ARV1 ASAP3 ASB10 ASB4 ASCL2 ASIC3 ASPDH ASPG ASPSCR1 ATAT1 ATG10 ATG9A ATG9B ATP11A ATP11C ATP12A ATP1A1 ATP1A2 ATP1A3 ATP1A4 ATP2A2 ATP2B3 ATP2B4 ATP5F1B ATP5F1D ATP5MC2 ATP6V0A1 ATP6V0A4 ATP6V0E1 ATP6V0E2 ATP6V1C2 ATP8A1 ATP9A ATRAID ATRIP ATXN2 ATXN2L ATXN7L2 AUH AXDND1 B3GAT1 BABAM2 BAD BAIAP2 BAIAP2L2 BAIAP3 BANK1 BARX1 BBC3 BBS2 BBX BCAM BCAN BCAP31 BCAS3 BCKDHB BCL2L11 BCL3 BCL7C BCO1 BCR BECN1 BEND3 BEST1 BFSP2 BGN BHLHE41 BICC1 BICD1 BICD2 BIK BIRC3 BLOC1S1 BMF BNC2 BOK BPIFA1 BPIFA3 BPIFB1 BPIFB2 BPIFB3 BPIFB6 BRAF BRAP BRCC3 BRD3 BRF1 BRMS1 BRSK2 BSDC1 BSPRY BST2 BTBD9 BUB3 BUD13 BUD31 C1QTNF12 C2CD3 C9 CABLES2 CACFD1 CALCRL CALY CAMK1 CAMK1G CAMK2A CAMK2B CAMK2D CAMKK2 CAMTA1 CAPG CAPN1 CAPN11 CAPN12 CAPN13 CAPN2 CAPN3 CAPN8 CAPNS1 CAPZB CARD9 CARF CARMIL1 CASC3 CASKIN1 CASKIN2 CASP1 CASP8AP2 CASTOR2 CAV1 CAV2 CBFB CBLC CBLN3 CBX1 CBX3 CBX6 CBX7 CC2D1B CCDC125 CCDC126 CCDC127 CCDC137 CCDC157 CCDC163 CCDC171 CCDC25 CCDC28A CCDC32 CCDC33 CCDC34 CCDC62 CCDC97 CCL1 CCL11 CCN4 CCNA1 CCNA2 CCNB1IP1 CCNC CCNT2 CCPG1 CCSER2 CCT2 CCZ1 CD163L1 CD164L2 CD200R1L CD247 CD33 CD36 CD3E CD3G CD40 CD46 CD5 CD74 CD96 CDC42SE1 CDC42SE2 CDC45 CDCA7L CDH1 CDIPT CDK2AP2 CDK7 CDKAL1 CDKL2 CDKL3 CDKL5 CDKN1B CDKN2A CDO1 CDS1 CDT1 CELF1 CELF2 CELF4 CELF5 CELSR2 CENATAC CENPA CENPM CENPO CEP104 CEP128 CEP135 CEP41 CEP68 CERK CERS1 CERS4 CERS5 CERT1 CFAP251 CFAP58 CFB CFP CGAS CHCHD3 CHCHD5 CHCHD6 CHCHD7 CHD1L CHD5 CHFR CHGA CHGB CHKA CHMP1A CHMP6 CHN2 CHODL CHRAC1 CHRD CHRDL1 CHRNA4 CHTF18 CHURC1 CIAO2B CIB3 CIB4 CIDEC CIMIP2B CISD1 CIT CKS1B CLASRP CLDN1 CLDN18 CLDN19 CLDN7 CLEC16A CLEC18A CLEC2L CLIC3 CLN3 CLNS1A CLSPN CMC1 CMSS1 CMTM5 CMTM7 CNDP1 CNEP1R1 CNFN CNGB1 CNGB3 CNIH3 CNKSR2 CNNM3 CNPY1 CNPY2 CNTFR CNTN1 CNTRL COA8 COG2 COG5 COG8 COL4A1 COL4A3 COL6A5 COLQ COPS7A COPS9 COQ6 CORO2A CORO7 COTL1 COX7A1 COX7B CP CPLX2 CPNE5 CPNE8 CPSF1 CPSF6 CPSF7 CR2 CRB1 CREB3 CREB3L1 CRIP1 CRIPT CRISPLD1 CRISPLD2 CRLF3 CRLS1 CRY1 CRYBB1 CRYBB3 CRYBG2 CSF1 CSF1R CSF2RA CSN3 CSNK1A1 CSNK1D CSNK2A2 CSNK2B CSRP1 CSRP2 CSRP3 CTCFL CTF1 CTH CTSE CTSF CTSK CTSS CTU2 CWC22 CXADR CYB561A3 CYB5A CYGB CYP24A1 CYP2W1 CYP39A1 CYTH4 DAB2 DAD1 DAO DAP DAW1 DAXX DAZAP1 DBF4 DBN1 DCAF4 DCAF6 DCAF7 DCLK1 DCPS DCTD DCUN1D2 DCUN1D4 DCUN1D5 DDA1 DDAH2 DDB2 DDI2 DDT DDX31 DDX39A DDX39B DDX46 DDX54 DDX6 DECR2 DEF8 DEPDC5 DERL2 DFFA DGKA DGKD DHRS9 DICER1 DISP2 DIXDC1 DLG1 DLGAP4 DLL3 DLL4 DLX1 DLX2 DLX5 DMAP1 DMD DMKN DMPK DMRT1 DMRTB1 DMRTC2 DNAAF19 DNAJA3 DNAJB11 DNAJB12 DNAJC11 DNAJC2 DNAJC5G DNAJC8 DNASE1L3 DNM1 DNM1L DNMT1 DOCK1 DOCK10 DOCK2 DOHH DOK6 DPF3 DPH1 DPH6 DPP3 DPYSL2 DPYSL4 DPYSL5 DRAP1 DRC11 DRC7 DRD4 DRGX DSC1 DSC2 DTD1 DTNA DTNB DUSP15 DUSP3 DVL2 DYNC2H1 DYNLT2B EAPP EBF4 ECHDC2 EDA EDF1 EDIL3 EEF1A2 EFCAB10 EFCC1 EGFL7 EGFL8 EGLN2 EHBP1 EHF EIF1AX EIF2AK3 EIF2D EIF3B EIF3D EIF3G EIF4A2 EIF4B EIF4E1B EIF4E2 EIF4G1 EIF6 ELF3 ELF5 ELOVL1 ELOVL7 EMB EMC10 EMC4 EMD EMID1 EML5 EML6 ENDOV ENOPH1 ENPP7 ENTPD5 EOGT EPHX3 EPS8 EPSTI1 ERF ERFE ERGIC2 ERMP1 ERO1A ESRP1 ESS2 EVI5L EVX1 EWSR1 EXOC3L1 EXOC3L4 EXOSC1 EXOSC10 EXOSC9 EYA1 EYA4 EZH1 F11R F3 FAH FAHD2A FAM120B FAM168B FAM193B FAM227B FAM47E FAM53B FAM78B FANCA FANCC FARP1 FARP2 FARS2 FARSB FAS FASTK FASTKD3 FASTKD4 FBL FBXL12 FBXL13 FBXL2 FBXO21 FBXO41 FBXW11 FCHSD1 FER1L6 FERMT3 FGD6 FGF2 FGF8 FGFR1 FGFR3 FGG FHL1 FHL2 FHL3 FIP1L1 FKBP1A FLACC1 FLT1 FLT3LG FLVCR2 FMN1 FMNL1 FMNL2 FMNL3 FMR1NB FN3K FNDC4 FOXO1 FOXO3 FOXO4 FOXP4 FRA10AC1 FRMD4A FRMD4B FSCN3 FSIP2 FSTL1 FUBP1 FUBP3 FUS FXYD2 FXYD7 G6PC2 GABBR2 GABRQ GALE GALK2 GARIN5A GARIN5B GAS2L1 GATD1 GBE1 GCAT GCC2 GCK GCOM1 GDA GDAP1L1 GEMIN5 GFI1 GFM2 GFOD2 GFRA3 GHR GIGYF1 GIGYF2 GIPC3 GK5 GKN1 GLIPR1L1 GLP2R GLS GLTPD2 GNA15 GNAI2 GNAI3 GNB1 GNB3 GNG10 GNL2 GNL3 GOLGA7 GPA33 GPAA1 GPAM GPATCH1 GPATCH11 GPBP1L1 GPM6B GPN2 GPR107 GPRC5B GPRC5C GRAMD4 GRAP GRIA2 GRIFIN GRIK2 GRIK4 GRIK5 GRIN2C GRM1 GRM3 GRM4 GRM7 GRM8 GRP GSG1L GSTZ1 GTF2H2 GTF2I GTF3A GTSF1 GUCA2A GUCY1B1 GUK1 GULP1 GXYLT1 GYG1 GYS2 H3-3B HACD1 HAGH HAGHL HAP1 HAVCR1 HAVCR2 HBP1 HCFC1 HCFC2 HCN2 HCRT HCRTR2 HDAC1 HDAC10 HDAC2 HDAC4 HDAC5 HDGF HDGFL2 HEATR1 HEMGN HINT2 HIP1 HIPK2 HM13 HMBOX1 HMG20B HMGB1 HMGCS2 HMMR HNF1A HNRNPAB HNRNPD HNRNPH1 HNRNPUL1 HOMER1 HORMAD1 HOXA1 HOXA7 HOXC4 HPCA HPCAL1 HRAS HRC HSBP1L1 HSD3B7 HSF4 HSP90AB1 HSPA13 HSPB8 HSPBP1 HSPG2 HSPH1 HTR2C HTRA3 HYAL1 HYCC1 IARS2 IBTK ICA1 ID2 ID3 ID4 IDH3B IDH3G IFNAR2 IGFBP3 IGFBPL1 IGLON5 IGSF23 IGSF8 IK IL12B IL17D IL17RD IL25 IL2RA IL34 IL36A IMMP2L IMMT ING4 ING5 INO80E INPP5A INPP5B INPP5D INPP5F INSIG1 INSIG2 INSRR INTS11 INTS3 INTS6 INTS6L IQSEC1 IRAK1 IRX2 IRX3 ISYNA1 ITFG1 ITGA3 ITGA6 ITGB5 ITM2C IZUMO1R JAKMIP2 JAM3 JPH4 JPT1 JUP KALRN KANSL1 KANSL3 KAT8 KCNAB3 KCNC3 KCNG4 KCNH2 KCNMB4 KCNN4 KCNT1 KDELR2 KGD4 KIF17 KIF1B KIF3B KIF5C KIFAP3 KLC4 KLHL32 KLHL7 KMT2B KNTC1 KPNA7 KRAS KRT16 KRT17 KRT31 KRT36 KRT6B KRT7 KRT75 KRT9 KRTCAP3 KXD1 LACC1 LACTB2 LAG3 LAGE3 LALBA LAMB2 LAMB3 LANCL3 LAPTM5 LARP1 LAT LBP LCN8 LCN9 LCTL LDLR LEAP2 LEF1 LEKR1 LEMD1 LEPROT LFNG LHX6 LHX8 LIMCH1 LIME1 LIMK2 LIMS1 LIN28A LIN7A LIN7B LLGL2 LMAN1 LMAN1L LMNTD1 LMO7 LNX1 LPCAT1 LPCAT3 LPCAT4 LPGAT1 LRFN5 LRGUK LRP11 LRPPRC LRRC23 LRRC27 LRRC28 LRRC41 LRRC49 LRRC51 LRRC55 LRRC74A LRRCC1 LRSAM1 LRWD1 LSM12 LSM14B LSM2 LSM4 LSM5 LSP1 LSS LTC4S LTF LTO1 LUC7L LUZP4 LY6G6F LYRM4 LYRM7 LYZL1 LYZL4 LZIC M6PR MAD2L1 MADD MAEA MAF MAG MAGED2 MAGI2 MAGI3 MAGT1 MAMDC4 MAMLD1 MAN2B2 MAP2K7 MAP3K12 MAP3K5 MAP3K8 MAP4 MAP6 MAP7 MAPK1 MAT1A MAU2 MBD3 MBD6 MBNL2 MBNL3 MBTD1 MBTPS1 MBTPS2 MCAM MCF2 MCF2L MCMBP MCPH1 MCTP2 MDP1 MECP2 MED12 MED13L MED14 MED24 MED28 MED29 MED6 MEF2B MEIS1 MEIS2 MEIS3 MEOX1 METTL1 METTL25B METTL5 MFAP5 MFHAS1 MFNG MFRP MFSD12 MGAT4B MGP MGRN1 MGST1 MGST2 MICAL3 MICALL2 MICOS10 MID1 MIDEAS MIF MIOS MITD1 MKS1 MLEC MLPH MMP11 MNAT1 MOB3B MOB3C MOCS1 MOCS2 MORF4L1 MORN3 MOSPD2 MOV10L1 MPC2 MPO MPPED1 MPRIP MPV17 MPV17L MPZL3 MRGPRF MRPL11 MRPL21 MRPL23 MRPL33 MRPL53 MRPS18A MRPS18C MRRF MSI1 MSI2 MSL1 MSL2 MSRB1 MTCH1 MTCL1 MTCL2 MTHFD1 MTMR2 MTMR4 MTUS2 MUC16 MUC6 MUL1 MUSTN1 MXD3 MXI1 MYBPC1 MYBPC3 MYBPHL MYF6 MYH11 MYL1 MYL11 MYL3 MYL4 MYLK4 MYO18B MYO1F MYO3B MYO9B MYOG MZF1 NAA10 NAA60 NAB2 NAF1 NAT9 NBEAL1 NCALD NCBP2 NCF1 NCKAP5 NCLN NCOA1 NCOA3 NCOA5 NCOA6 NDC80 NDE1 NDFIP1 NDUFAF3 NDUFB10 NDUFV3 NECAB1 NECAP2 NEDD4 NEDD4L NEDD8 NEFM NEGR1 NEIL1 NEK5 NELFE NEXN NF1 NFASC NFATC4 NFIA NFIB NFIC NFIX NFKBIB NFYB NGB NGDN NID2 NIPSNAP3A NKAIN1 NKAIN2 NKAIN4 NKTR NLE1 NLK NMB NMNAT1 NMNAT2 NMRAL1 NMRK2 NMS NNAT NNMT NODAL NOL12 NOL9 NOP16 NOP56 NOS1 NOXA1 NPAS2 NPAT NPFF NPM3 NPPC NPR1 NPR2 NR1H2 NRBF2 NRF1 NRG2 NSD3 NSMCE1 NSMCE2 NT5C NT5DC1 NT5M NTN5 NTPCR NUBPL NUCB1 NUCB2 NUDC NUDT21 NUDT6 NUP188 NUP214 NUPR1 NXF2 NXNL1 OAS2 OCM ODAD1 ODAD4 OGFOD2 OGFOD3 OIP5 OLA1 OOSP1 OPN5 OPRM1 OPTN ORAI3 OSBP2 OSBPL10 OSBPL11 OSBPL2 OSR2 OSTM1 OTOF OTOP2 OTP OVOL1 OVOL3 P3H1 P4HA1 P4HA3 PABPC1 PABPC4 PACSIN2 PAF1 PAIP1 PALLD PAN3 PANX1 PANX2 PAPSS1 PARD3 PARK7 PARM1 PATJ PATZ1 PAX1 PAX6 PAX8 PAXIP1 PBDC1 PBX1 PBXIP1 PCBP2 PCCB PCDH1 PCDH11X PCDH15 PCID2 PCM1 PCNP PCP2 PCSK5 PCTP PDCD10 PDCD1LG2 PDCD2 PDCD6IP PDCD7 PDE1C PDE2A PDE4DIP PDE6B PDE6G PDE8B PDE9A PDGFB PDIA6 PDLIM3 PDLIM7 PDPK1 PDPN PDS5B PDXK PDZD11 PER1 PEX11G PEX16 PEX26 PFDN6 PFKFB2 PFKFB3 PFKFB4 PGAM5 PGBD1 PGGHG PGLYRP2 PHACTR1 PHACTR4 PHF14 PHF8 PHGDH PHLDB3 PHYHD1 PI16 PIGF PIK3AP1 PIK3C3 PIP4P1 PIP5K1C PITPNA PITPNC1 PITX1 PIWIL1 PKD2L1 PKD2L2 PKM PKP1 PKP2 PLA2G1B PLA2G2E PLA2G4C PLAC8 PLCE1 PLCG1 PLCG2 PLCH1 PLCH2 PLEKHA1 PLEKHA4 PLEKHA7 PLEKHB1 PLEKHN1 PLET1 PLOD1 PLPP5 PLRG1 PLVAP PLXNA1 PLXNA3 PMCH PMEL PMFBP1 PML PMM2 PMPCB PMVK PNO1 PNPLA6 PODN POF1B POFUT2 POFUT3 POLA2 POLD4 POLE2 POLR1H POLR2E POLR2I POLRMT POPDC2 POR POU2F1 POU2F2 POU2F3 PPA1 PPA2 PPFIA3 PPFIA4 PPIA PPIB PPIE PPIH PPIL2 PPIL4 PPM1A PPM1M PPM1N PPP1R11 PPP1R12B PPP1R13B PPP1R18 PPP1R1A PPP1R27 PPP1R9A PPP2R1A PPP2R1B PPY PRC1 PRDM12 PRDX3 PRDX4 PREB PRELID1 PREX1 PREX2 PRG2 PRG3 PRH1 PRKAG2 PRKAG3 PRKAR2B PRKCSH PRKD3 PRKX PRLR PRMT5 PRODH PRODH2 PROM1 PRPF38A PRRC2A PRRC2B PRRC2C PRRT2 PRRX1 PRSS50 PRSS55 PSEN1 PSEN2 PSMB1 PSMD9 PSME4 PSMG2 PSRC1 PTER PTGDS PTGER3 PTGR2 PTPN21 PTPRB PTPRE PTPRF PTPRQ PTPRS PXDC1 PXK PYCR1 QRFPR QSOX1 QTGAL R3HDML RAB11FIP2 RAB18 RAB31 RAB3D RAB4A RAB4B RAB5B RAB5C RAC1 RAD18 RAD51B RAD9A RAET1E RAI1 RALGAPA1 RALGAPA2 RALY RAMP1 RANBP3 RANGAP1 RAP1A RAP1GAP RAP1GAP2 RAP2C RAPGEFL1 RAPH1 RARRES2 RASA3 RASGEF1A RASGEF1B RASGRP4 RASL10B RASSF2 RASSF4 RASSF5 RBBP8 RBFOX3 RBM11 RBM15 RBM18 RBM19 RBM20 RBM3 RBM39 RBM44 RBM47 RBM48 RBM8A RBMS2 RBPJL RBPMS RBPMS2 RBX1 RCAN2 RCOR1 RCOR2 RCOR3 RDH13 REC8 RECQL REEP1 REEP2 REEP6 RELL2 RET RFC4 RFTN1 RGN RGP1 RGS12 RGSL1 RHCG RHOC RHPN2 RIBC1 RIIAD1 RIMS3 RIN3 RIT2 RMDN1 RMND5B RNASEH2A RNASEK RNASEL RND1 RNF103 RNF123 RNF145 RNF149 RNF17 RNF215 RNF216 RNF38 RNF4 RNF41 RNF44 RNF5 RNLS RNMT RNPC3 ROBO3 RPGR RPL10 RPL37A RPL41 RPL7 RPL7A RPP14 RPRD1B RPS18 RPS19 RPS26 RPS28 RPS3 RPS6KA4 RPS9 RPSA RRAD RRH RSAD1 RSBN1 RSL24D1 RTKN RTN4 RUNDC3A RWDD3 RXRA RYR1 RYR3 SAA1 SAA2 SAFB2 SALL1 SAMM50 SASH3 SAXO4 SBNO1 SCAMP2 SCAMP3 SCAMP4 SCARB1 SCARF1 SCFD2 SCGB1C1 SCHIP1 SCIMP SCIN SCN1B SCN2B SCN3B SCNM1 SDCBP2 SDHC SEBOX SEC11A SEC14L2 SEC14L5 SEC61A2 SEH1L SELENOT SELP SERF1A SERF2 SERGEF SERINC4 SERINC5 SERP1 SETD3 SEZ6 SEZ6L SEZ6L2 SF3A2 SFTA2 SFTPB SFXN4 SFXN5 SGCA SGCD SGSH SH2B1 SH2B2 SH2D4A SH2D5 SH3BGR SH3GL2 SH3GLB2 SHARPIN SIGLEC1 SIPA1 SIPA1L3 SIRT6 SIVA1 SIX2 SIX3 SKAP1 SLA2 SLBP SLC10A7 SLC12A2 SLC12A3 SLC12A6 SLC12A7 SLC15A2 SLC16A4 SLC17A2 SLC20A1 SLC22A1 SLC22A3 SLC24A2 SLC24A4 SLC25A19 SLC25A33 SLC25A42 SLC29A1 SLC29A3 SLC33A1 SLC35A2 SLC35A5 SLC35B1 SLC35D4 SLC35F1 SLC35F5 SLC36A4 SLC37A1 SLC37A2 SLC37A4 SLC38A1 SLC38A2 SLC38A4 SLC38A5 SLC38A6 SLC38A7 SLC39A2 SLC39A4 SLC41A2 SLC43A2 SLC46A1 SLC46A2 SLC46A3 SLC4A10 SLC4A1AP SLC4A2 SLC4A4 SLC4A5 SLC52A2 SLC52A3 SLC5A10 SLC60A1 SLC6A18 SLC7A4 SLC7A7 SLC7A9 SLC8B1 SLC9A8 SLC9B1 SLIT1 SLMAP SLX1B SMAP2 SMARCA1 SMARCC1 SMARCE1 SMDT1 SMIM11 SMIM14 SMIM17 SMIM22 SMIM23 SMIM7 SMIM9 SMN1 SMOC1 SMOX SMTN SMYD3 SNAP23 SNAP25 SNCAIP SNRNP27 SNTA1 SNTB1 SNTB2 SNX12 SNX20 SNX21 SNX24 SNX6 SNX9 SOAT1 SOAT2 SOBP SOCS7 SORBS2 SORBS3 SORCS1 SORT1 SPACA3 SPAG17 SPAG6 SPAG8 SPATA17 SPATA18 SPATA19 SPATA21 SPATA22 SPATA24 SPATA3 SPATC1L SPATS1 SPCS1 SPCS3 SPDEF SPECC1 SPEG SPINK14 SPINK4 SPINT4 SPMAP2 SPNS2 SPOP SPP2 SPR SPRYD3 SPTA1 SPTLC1 SQOR SRCAP SREK1IP1 SRPK1 SS18 SS18L1 SSR1 ST7 STAM2 STARD3 STARD7 STAU1 STIP1 STK11 STK24 STK25 STK3 STK35 STON1 STOX2 STPG2 STRN4 STX2 STX3 STX4 STX6 STX7 STXBP1 STYXL1 SUCLA2 SUCLG2 SUDS3 SUGP1 SUGP2 SULF1 SULT1C2 SULT2B1 SUMF2 SURF1 SUSD2 SUV39H1 SUV39H2 SVBP SVEP1 SYCE1L SYN1 SYNC SYNGR1 SYNGR2 SYNGR4 SYNJ1 SYP SYT10 SYT3 SYT6 SYT9 TAC1 TAF12 TAF15 TAF3 TAF8 TAFA2 TAFA3 TAFA5 TAPBP TARDBP TASOR2 TATDN1 TATDN2 TBC1D13 TBC1D14 TBC1D24 TBCK TBX20 TBX22 TBX6 TCF20 TCF7L2 TCIRG1 TCL1A TDP1 TDRD1 TDRKH TEKT1 TEKT4 TEX35 TFAP2B TFCP2 TGFA TGM4 TGM6 THBS2 THEM5 THOC7 THSD4 TIA1 TIAL1 TIMD4 TIMELESS TIMM10B TIMM50 TINAGL1 TLE2 TLX1 TLX2 TLX3 TM2D1 TM4SF1 TM4SF5 TM7SF2 TMA7 TMBIM6 TMC1 TMC2 TMCO1 TMED5 TMED7 TMEM123 TMEM135 TMEM150A TMEM164 TMEM167A TMEM171 TMEM184C TMEM201 TMEM209 TMEM216 TMEM219 TMEM222 TMEM233 TMEM240 TMEM258 TMEM47 TMEM50A TMEM9 TMOD2 TMOD3 TMSB4X TMUB1 TNFAIP1 TNFRSF18 TNIP1 TNIP3 TNNC1 TNNC2 TNNI1 TNNT1 TNNT2 TNNT3 TNPO1 TNPO2 TOLLIP TOM1 TOM1L1 TOM1L2 TOMM6 TOMM7 TOX TOX2 TPCN2 TPD52L2 TPK1 TPM1 TPM2 TPM3 TPO TPRN TPST1 TPST2 TRA2B TRABD TRAF3IP3 TRAFD1 TRAM1 TRAPPC12 TRAPPC2 TRARG1 TREML4 TRHR TRIM11 TRIM16 TRIM17 TRIM25 TRIM29 TRIM40 TRIM45 TRIM65 TRIP13 TRIP6 TRMT10A TRMT5 TRNT1 TRO TROAP TRPM4 TRUB1 TRUB2 TSC22D4 TSHZ2 TSKS TSLIG1 TSPOAP1 TSR3 TSTD2 TTC21A TTC21B TTC23 TTC24 TTC29 TTC7A TTF1 TTI2 TTLL5 TTLL6 TTPA TTR TUBD1 TUBGCP4 TUBGCP5 TUBGCP6 TUFT1 TULP3 TUT7 TVP23A TXNDC5 TXNL4B U2AF1L4 UAP1L1 UBAP1L UBAP2L UBASH3B UBE2D1 UBE2I UBE2L3 UBE2Q1 UBE2Q2 UBE2V1 UBFD1 UBXN1 UCK2 UCKL1 ULK3 ULK4 UMODL1 UNC13D UNC93B1 UNCX UPF2 UQCR11 UQCRC1 UQCRC2 URM1 USH1C USP18 USP2 USP25 USP35 USP36 USP37 UTP6 UTRN UTS2B UXT VAMP1 VAMP2 VAMP3 VAMP5 VANGL1 VASH1 VAV2 VEGFD VIP VMA12 VPS25 VPS36 VPS39 VPS50 VPS8 VRK1 VSIG10L VSTM4 VTI1B VWA8 VWF WAPL WAS WBP2 WDFY4 WDPCP WDR19 WDR37 WDR45B WDR59 WDR64 WDR83OS WEE2 WFDC1 WFDC2 WFDC8 WHR1 WIPI1 WNK2 WNK4 WNT16 WWOX XAB2 XBP1 XIRP2 XPNPEP3 XTBD1 XYLB YARS2 YES1 YJU2B YPEL1 YRDC YTHDC2 ZAN ZBBX ZBTB45 ZC3H18 ZC3H3 ZC3HAV1L ZC3HC1 ZC4H2 ZDHHC11 ZDHHC17 ZDHHC2 ZDHHC21 ZDHHC7 ZFAND1 ZFP36L1 ZIC4 ZMAT5 ZMYND11 ZMYND19 ZMYND8 ZNF423 ZNHIT1 ZNRD2 ZNRF1 ZNRF2 ZPBP ZPBP2 ZRANB2 ZSCAN29 ZSWIM8 ZWINT ZYX

Column: 13059_2020_2102_MOESM2_ESM.xlsx-LiftOver-Human_GeneID
Caption: where skipping of the penultimate exon induces a frameshift that results in at least **2**  Additional file 2: Table S1. List of mouse and human candidates with extended frames in the 3’UTR as well as conservation of frameshift-inducing alternative splicing of the penultimate exon between mouse and human
Genes (897): ABHD12B ACACA ACADVL ACBD4 ACP2 ACP3 ACVR1B ADAM15 ADAM22 ADAM23 ADAMDEC1 ADAMTS16 ADAMTSL4 ADAP1 ADAP2 ADD1 ADGRG1 ADGRG3 ADGRG5 ADGRL3 AGAP1 AGAP2 AGFG2 AGTRAP AIRIM AK2 AKAP6 AKT2 AKT3 ALCAM ALDH3A1 ALDH3A2 ALG3 ALKAL2 ALS2 ALYREF ANK3 ANKMY1 ANKRD13B ANKZF1 ANO4 AP1B1 API5 AQP3 AREG ARFRP1 ARHGAP44 ARHGEF1 ARHGEF12 ARHGEF40 ARL5B ARMC8 ARMC9 ARPC3 ASAP3 ASIC3 ASIP ASPDH ASPSCR1 ATAT1 ATG9A ATP11C ATP1A1 ATP1A2 ATP1A3 ATP1A4 ATP2B3 ATP5F1B ATP5MC2 ATP6V1C2 ATRAID ATRIP ATXN2 ATXN2L ATXN7L2 AXDND1 B3GAT1 B4GALNT4 BABAM2 BAIAP2 BAIAP3 BANK1 BARX1 BBC3 BBX BCAN BCAP31 BCAS3 BCL3 BCR BECN1 BET1L BFSP2 BICD1 BICD2 BIK BLOC1S1 BNC2 BPIFA1 BPIFB1 BPIFB3 BPIFB6 BRAF BRMS1 BRPF3 BSDC1 BTBD9 BUB3 BUD31 C11orf42 C1QTNF12 C1orf122 C1orf21 C2orf76 C5orf46 CA11 CA14 CA8 CALU CALY CAMK2A CAMK2B CAMK2D CAMKK2 CAMTA1 CAPN1 CAPN12 CAPN13 CAPN3 CAPNS1 CAPZB CASC3 CASKIN2 CATSPERH CAV2 CCDC136 CCDC188 CCER2 CCN4 CCNA2 CCNT2 CCSER2 CCT2 CCZ1 CD164L2 CD1D CD3E CD40 CDCA7L CDH18 CDKN1B CDKN2AIP CDO1 CDT1 CELF1 CELF4 CELSR2 CENPX CERT1 CFAP74 CFAP97D1 CHCHD3 CHCHD6 CHD1L CHD5 CHFR CHMP6 CHODL CHRD CHTF18 CHURC1 CKS1B CLASRP CLDN1 CLDN19 CLEC18C CLEC2L CLIC3 CMSS1 CMTM5 CMTM7 CNFN CNGB3 CNKSR2 CNNM3 CNPY1 CNTN1 COL4A3 COLQ COPS7A COPS9 COPZ1 CORO2A COX7A1 COX7B CPLX2 CPSF1 CPSF7 CREB3 CREB3L1 CRIPT CRISPLD1 CRYBG2 CSF1 CSNK1G3 CSNK2A2 CSNK2B CSRP1 CSRP3 CSTPP1 CTF1 CTSF CXADR CYB561A3 CYB5A CYBC1 CYGB CYP39A1 CYP4F22 CYTH4 DAB2 DAP DBN1 DCLK1 DCTD DCUN1D4 DCUN1D5 DDI2 DDX39A DEF8 DEPDC5 DERL2 DGKD DGKH DLGAP4 DLL4 DMAP1 DMD DMKN DMPK DMRTB1 DNAJA3 DNAJC25-GNG10 DNAJC5G DNM1 DNM1L DOCK1 DOCK9 DPH1 DRC7 DRD4 DSC1 DSC2 DSC3 DTNA DTNB DUSP15 EBF4 EDF1 EFCC1 EGFL8 EGLN2 EHBP1 EHF EIF3B EIF3G EIF4B EIF4E1B EIF4E2 ELF3 EMB EMC10 EMC4 EML5 EML6 ENTPD5 EPB41L4B EPHX3 EPSTI1 ERC2 ERFE ERG28 ESRP1 ESS2 EVX1 EWSR1 EXOC3L1 EXOC3L4 EXOSC10 EYA1 EYA4 EZH1 F11R FAH FAM120B FAM149B1 FARP2 FARS2 FBL FBXW11 FERMT3 FGFR1 FGFR3 FHL1 FHL3 FKBP1B FMNL1 FMNL2 FMNL3 FOXO1 FOXO3 FOXO4 FRMD4A FSCN3 FUBP1 FXYD1 FXYD2 FXYD7 FYB2 G6PC2 GABBR2 GALE GCC2 GDA GFI1 GFRA4 GLS GNAI2 GNAI3 GNB1 GNL3 GOLGA7 GPN2 GPR107 GPRC5B GPRC5C GRIA2 GRIFIN GRIK2 GRIK4 GRIK5 GRIN2C GRM1 GRM3 GRM4 GRM7 GRM8 GSG1L GUCA2A GUK1 GULP1 GYG1 HAGHL HCFC1 HDAC2 HDAC4 HDAC5 HDAC9 HDGF HLA-DOA HM13 HMBOX1 HMGB1 HMMR HNRNPD HNRNPH1 HOMER1 HOXA1 HPCA HRAS HRC HSF1 HTRA3 HYCC1 ID2 ID3 IDH3B IDH3G IGLON5 IGSF8 IL11RA IL17RD IL25 IL2RA IMPA1 INAVA ING4 ING5 INPP5A INSIG1 INSIG2 INTS3 IQCJ-SCHIP1 IQSEC1 IRX2 IRX3 ITFG1 ITGA3 ITGA6 ITGB5 ITM2C JMJD7-PLA2G4B JPH4 JUP KALRN KAT8 KCNAB3 KCNC3 KCNH2 KCNN4 KCNT1 KIAA2013 KIF1B KIF5C KIFAP3 KITLG KLC4 KRAS KRT16 KRT17 KRT31 KRT6C KRT83 LACC1 LACTB2 LALBA LAMB2 LAMTOR1 LAT LBHD1 LBP LCN8 LCORL LDB2 LEAP2 LEF1 LFNG LHX6 LIMCH1 LIN7A LIN7B LMO7 LPCAT3 LPCAT4 LRFN5 LRRC41 LRSAM1 LRWD1 LSM12 LSM14B LSS LTF LUC7L LYZL1 LYZL4 LZIC M6PR MADD MAEA MAG MAGED2 MAGI1 MAGI2 MAGI3 MAJIN MALRD1 MAMLD1 MAN2B2 MAP3K12 MAP3K13 MAP3K8 MAP4 MAT1A MAZ MBNL2 MBNL3 MBTPS1 MCF2 MCTP2 MECP2 MED12 MED13L MED6 MEIS1 MEIS2 METTL25B MFHAS1 MFNG MGAT4B MGP MGRN1 MGST2 MIDEAS MIF MKS1 MNAT1 MOB3B MOB3C MOCS1 MORF4L1 MOSPD2 MPRIP MPV17 MPZL3 MRPL11 MRPL33 MRPL49 MSL1 MTCH1 MTCL1 MTHFD1 MUC16 MUSTN1 MXD3 MYBPC1 MYBPC3 MYH11 MYOG NAA10 NAA60 NATD1 NCALD NCOA1 NCOA3 NCOA6 NDFIP1 NECAB1 NEIL1 NELFE NF1 NFIA NFIB NGDN NKAIN1 NKAIN2 NKAIN4 NLE1 NMB NMNAT2 NR2C2AP NRF1 NRG1 NRXN3 NSD3 NUBPL NUCB1 NUDT16L1 NXF2B OAZ3 OCM2 OPN5 OPRM1 OSBPL10 OTP P4HA1 P4HA3 PAF1 PANX2 PARD3 PARM1 PATZ1 PAX1 PAX5 PAX6 PAX8 PBDC1 PCCB PCDH1 PCID2 PCM1 PCSK5 PDCD10 PDCD7 PDE4DIP PDE6G PDGFB PDLIM4 PDLIM7 PDPK1 PDPN PDZD11 PER1 PEX16 PFKFB2 PGBDF PHACTR1 PHYHD1 PIGF PIK3AP1 PITPNC1 PKM PKP1 PLA2G15 PLAC9 PLCB1 PLCG1 PLCH1 PLEKHA1 PLEKHN1 PLPPR2 PLRG1 PLXNA3 PMCH PMFBP1 PNPLA6 PODN POLR1D POLR1H POLR2I POPDC2 POU2F2 POU2F3 PPA1 PPFIA4 PPIE PPM1A PPP1R12B PPP1R13B PPP1R1A PPP1R27 PPP2R1B PRC1 PRDM12 PRELID1 PREX1 PREX2 PRG2 PRG3 PRKAG3 PRR29 PRRC2A PRRC2B PRRT2 PRRX1 PRSS50 PSME4 PTGER3 PTPN21 PTPRB PTPRE PTPRF PTPRQ PTPRS PXK RAB18 RAB28 RAB4B RAB5B RAB5C RAI1 RALGAPA1 RALGAPA2 RALY RAP1A RAP1GAP RAP1GAP2 RAP2C RASGRP1 RASGRP4 RASL10B RASSF2 RASSF4 RBM19 RBM47 RBM48 RBM8A RCOR2 RCOR3 REC8 RECQL REEP1 REEP2 RELL2 RGN RHAG RHCG RIIAD1 RIMS3 RIMS4 RNASEH2A RNF123 RNF215 RNF216 RNF44 RNF5 RNMT RNPC3 RPL10 RPL7A RPS19 RSAD1 RSL24D1 RUNDC3A RYR1 RYR3 SAFB2 SASH3 SAXO4 SCAMP2 SCARB1 SCN1B SDCBP2 SEC11A SEH1L SEPTIN1 SEPTIN10 SEPTIN11 SEPTIN6 SEPTIN8 SERF2 SERGEF SERINC5 SERP1 SEZ6 SEZ6L2 SFTA2 SH2B1 SH2B2 SH3GLB2 SHARPIN SIPA1L3 SIVA1 SKAP1 SLC12A3 SLC17A2 SLC22A3 SLC24A2 SLC35A2 SLC35B1 SLC35D4 SLC38A2 SLC38A5 SLC38A7 SLC46A1 SLC46A3 SLC4A10 SLC4A1AP SLC4A5 SLC5A10 SLMAP SMAP2 SMARCE1 SMIM29 SMOC1 SMTN SNAP23 SNAP25 SNCAIP SNRNP27 SNTA1 SNX21 SOAT1 SOAT2 SOBP SORBS1 SORBS2 SORBS3 SORT1 SPATA18 SPATA19 SPATA24 SPATS1 SPECC1 SPEG SPINK1 SPMIP6 SPNS2 SPOUT1 SPRYD3 SPTA1 SPTLC1 SQOR SSR1 STARD3 STIM1 STIP1 STK24 STK25 STK3 STK35 STX3 STX6 STXBP1 STYXL1 SUGP2 SULF1 SULT2B1 SUMF2 SUPT6H SUSD2 SUSD6 SYN1 SYNGR1 SYNJ1 SYP SYT6 TAF15 TAF3 TAFA5 TARDBP TASOR2 TATDN2 TBC1D13 TBX6 TCF20 TCF7L2 TDRKH TF TGFA TGFBR3L THBS2 THEM5 TIMM50 TINAGL1 TLX1 TLX2 TLX3 TM2D1 TM4SF1 TM4SF5 TMA7 TMC1 TMEM123 TMEM171 TMEM216 TMEM233 TMEM240 TNFAIP1 TNIP1 TNNC1 TNNC2 TNNI1 TNNT1 TNNT3 TNPO2 TNXB TOMM7 TPD52L2 TPM1 TPM2 TPM3 TRAFD1 TRAK1 TRARG1 TRIM29 TRMT5 TRO TROAP TRPM3 TSPOAP1 TTBK1 TTC21A TTC29 TTLL6 TUBGCP5 TUBGCP6 UBAP2L UBE2D1 UBE2Q1 UBE2Q2 UBFD1 UCKL1 ULK4 UQCRC1 URM1 USP37 UTRN UTS2B UXT VAV2 VEGFD VMA12 VPS25 VRK1 VWA8 WAS WDFY4 WFDC2 WHR1 WIPI1 WNK4 XAB2 XBP1 XIRP2 YRDC ZDHHC2 ZDHHC21 ZIC4 ZMYND19 ZNF423 ZNF608 ZNF827 ZNHIT1 ZNRF2 ZRANB2 ZSCAN29 ZSWIM8
